Paper: PMC13742509
Source: Rummagene, which extracts columns of genes from supplementary tables. Genes are given as human symbols even where the study used another organism, and not in the table's order.

Column: mmc3.docx-1-Gene_symbol
Genes (8): CCL7, CLP1, CSRP3, KLHL20, PTPN14, SYNE1, ZMYM6, ZNRF3

Column: mmc3.docx-7-Gene_symbol
Genes (63): AFP, ALB, AOC1, AOC2, AOC3, APP, ATOX1, ATP7A, ATP7B, CCS, CDKN2A, COMMD1, COX11, COX17, CP, CUTA, CUTC, DBH, DLAT, DLD, ENOX1, ENOX2, F5, FDX1, GLS, GPC1, HEPH, HEPHL1, LIAS, LIPT1, LOX, LOXL1, LOXL2, LOXL3, LOXL4, LTF, MAP2K1, MEMO1, MOXD1, MT-CO1, MT-CO2, MT3, MT4, MTF1, PAM, PARK7, PDHA1, PDHB, PRNP, S100A12, S100A13, S100A5, S100B, SCO1, SCO2, SLC31A1, SLC31A2, SNCA, SOD1, SOD3, SPARC, TYR, TYRP1
